Paper: PMC10104878 (part 54 of 99)
Source: Rummagene, which extracts columns of genes from supplementary tables. Genes are given as human symbols even where the study used another organism, and not in the table's order.

Column: 41419_2023_5788_MOESM3_ESM.txt--Unnamed_268
Caption: on five independent GBM expression datasets for all the human TFs [33] (Supplementary Table **S2**)  Supplementary Table S2
Genes (507): MYO6 ZNF711 CBFA2T2 BCL6 ADRB3 PIK3C2A NEO1 ATP1B3 GTPBP3 APPL1 MKRN3 LZTS1 MSL2 NRAP GTF2F1 TCF20 DDR1 STEAP1 MELK NTNG1 SSPN NFKBID ERAP1 FKRP EDC3 ABCC2 CBARP SH2D5 KCNA5 ZCCHC4 STX7 SLC41A1 LAMA5 SOX8 PKLR TNP1 NAA35 ERVW-1 ATXN2L CDX1 SLC26A3 GABRP INTS4 TSPAN32 CEP85 PKNOX2 FTHL17 ZKSCAN1 DBH STRN MTA1 IL9 CSH2 THTPA GNAI3 FBLN1 ABCB6 UBP1 COQ7 TPD52 UBXN1 ODF1 MAP3K9 CLEC2B RIPOR1 DDX19A CISD1 SHH AVP KAT5 BCL11A PPM1M CCNL2 ZNF292 IDO1 RPL23 NPTXR DEFA6 LRRC20 SERPINB4 DRD5 FSCN2 PCDH18 ITGB4 BRD2 PGRMC2 DEFB119 ACTN3 MAPK8IP3 TAF9 EMP3 SERPINF2 CHRNB2 ALG9 UPK2 JAKMIP2 SLC1A6 WSCD1 ADAMTSL5 RBM4B EAPP THOC6 PHF21A ZNF436 GATA2 RRP8 KCTD17 TAOK2 ART5 SEPTIN4 CDK13 MNDA RO60 PTGS1 ADNP GNMT CSRNP3 RNASE3 PPP6R1 NCOA3 CTSG MYOM3 ZFP91 ZFP2 BMS1 CLK3 TJP3 ABCB8 HAUS8 CSNK2A1 TEX55 IBA57 ZNF253 PLAT AMN ZNHIT2 LRRN4 GP2 SERPINB6 CDKL5 LMNA CXCR6 COX6B2 MANF SLC12A9 GBE1 DMAC2 AIFM1 XPNPEP2 NCAPG2 RUNX1 SUDS3 TSTD2 TBKBP1 ILF3 LCN1 SPATA32 GRIN2D NDST4 FXYD6 GLRA3 AQP8 LHX4 SMPX ABHD2 QSER1 SHISA5 TMC7 TPM4 CIDEB KCNC3 MTHFD1L FHOD3 HCST MYOC CDCA3 NSD2 GTF3C5 ATP12A BAHCC1 SP110 TSC2 MC1R NCAPH MVD PVR ZNF202 MRPL41 RALGDS ZNF514 CNGA1 RRP9 COQ3 ATP9A INO80D CCN5 KCNS1 RNASEH2B APOA1 MYL4 ARHGEF9 PHETA1 ST8SIA3 CNN1 KRABD2 ZNF107 STAB2 DUX1 LEO1 LURAP1 PI4KA IFI30 SLC27A2 HNRNPDL ZBTB20 SLC35A3 CTTNBP2 VPREB1 SLC5A4 FANK1 SFTPB FAM184B ARHGAP25 FXYD4 EXTL1 OR12D2 CFDP1 CNOT4 RRBP1 ZNF569 ARHGEF28 TOLLIP SSTR1 UBE2A DAPK3 POLL VGLL1 DDC DIPK2B SOAT1 TMEM127 RNF150 MKLN1 CPSF6 FRS3 DUSP21 SLC25A43 TLN2 NAV1 HEY1 ZNF20 DESI2 CDC25C RIOK3 RORC MB KLHL35 GPR26 UGCG PDIA6 NAA25 SAMD4A PTPN11 TMEM45A ST14 RYK TASOR BACH1 CFAP91 ATP6V0A1 CHRDL2 PIP5K1A LAMB2 VIPR2 STK11 GPNMB CCDC50 HOXB1 PANX2 ATP9B OSGEP ZNF300 CTTNBP2NL PBX2 MLH1 ZNF662 STX11 DHX30 SPMAP2 CXCR5 GABBR1 IRF5 LIM2 SH2D2A TNXB ADAP1 NIT2 RIPPLY2 MOBP MRPL43 PTGER3 KRT81 GIPR C10orf62 PTPN21 UTRN CARTPT NOBOX OPRM1 SEC24D PPP1R17 RBPJL SLC25A10 DYNLT2 ETV1 PLAGL1 KLK7 AOAH CREBZF SMAD6 CLEC4M SH3RF2 PXYLP1 NPHS1 CASP10 ZSCAN1 FBXO10 GPR137C TOP2B AQP6 PAX5 KCNJ12 ACTN1 ADAT3 ALDOC ATMIN FBXO24 GAL3ST4 SPX TLE6 SPAG8 IER3IP1 YBX2 RBM4 CADM3 DSG1 TRIM24 ZNHIT6 TRMT2A CELF2 ZNF248 GPR108 UGT2B28 SLC8B1 CALML3 KCNQ4 TUBB6 FAH NFATC2IP PYGO1 SPRN LPCAT3 OPRD1 ING3 ARHGAP6 PPP4C MAP4K3 TMEM69 GRK2 SETD2 PCDH1 CREG2 MPV17L2 JRK NPAS1 BMP1 DUOXA2 SEC14L3 SENP1 ZNF333 ZNF445 FZD2 ACTN4 ZBP1 MCM3AP FLT1 CALU USP15 MARK3 SF3B1 RGR SCAPER ZNF507 CAP1 COL6A3 MAS1L FOXRED1 SNX19 HAMP TP63 DHX34 CNNM1 C11orf68 MCFD2 UHMK1 MRPS28 PSD DRC5 STYK1 NRP2 HSPA9 CLSTN3 FOXN3 MCC RHOT1 TCP1 CD80 KRT16 NUP37 ALKBH3 PM20D2 TRIM36 RNF26 HNRNPUL2 MIER2 TREX2 ARHGEF1 TRMT112 TMBIM6 DNAJB8 HAS1 CRHR1 RPL31 NOX3 APH1A TTC28 ZNF382 ADGRB3 RNPEPL1 DEFB118 ZNF552 MSH4 PRM2 MTCL2 CUZD1 RAB40B EMP1 BPTF HAUS3 VDAC3 NIPSNAP3B PIK3R4 TIA1 GOLPH3 MPHOSPH8 NAT8 KLHL36 PIKFYVE TAF12 ABHD13 C11orf86 ARHGEF2 INSL3 ARFGEF2 SIX6 HCRTR2 SGSM3 SPTBN2 SLC5A1 EPC2 ZNF398 RALGAPB RHOBTB3 TIMP1 DNAJC14 KLK11 ISCU FAM163A EFCAB7 RALGAPA1 SARDH GMPPA RNF115 PAK6 CAMSAP2 TMEM234 UGT2B4 DOCK7 CMTM5 IL17RE DUS3L KREMEN2 CHERP ARMCX4 LINS1 MOAP1 HLA-F ZSCAN22 DND1 TCAP GSK3A SPATA16 ZNF821 BPNT2 CYTIP FAXC CALHM6

Column: 41419_2023_5788_MOESM3_ESM.txt--Unnamed_269
Caption: on five independent GBM expression datasets for all the human TFs [33] (Supplementary Table **S2**)  Supplementary Table S2
Genes (501): SLC1A7 KLHDC3 PAOX MITF NLGN1 FANCA TAF5L HMGN5 INSL4 PCMTD2 SLC2A4 ADPRS TRIM31 MR1 TEX11 LRTM2 ZMYM6 CCNB1IP1 PLA2G2D DACT1 RNF181 OR10C1 SLC6A13 ZNF557 ZNF821 GALNT1 KIF1A NHERF4 CRHR2 FAN1 GRID2 ATXN2L MCOLN3 CYFIP1 CHCT1 PSG4 KCNS2 DEFB121 APBB1IP DDB1 TMPRSS4 SREBF2 SLC23A3 CELF1 TSNARE1 MECP2 DSG3 RAC2 SEC31A SLC1A6 NFIB MEGF6 HNRNPUL1 TNNT3 MTFR1 KLHL42 SQSTM1 CDCA7L CILP BAG6 FAM76B FAM47B ELF1 RIMBP2 TXNDC5 CARD14 PSAP THUMPD1 CLDN2 NTN3 MMRN2 KMT5B CR1 NCAPH2 HMGB1 RASAL3 PAH PPT2 TGFB1 IRAK3 ERF KLRK1 PHYHIPL STC1 OR8D1 MYO15A SPATA9 CLDN3 HSPD1 NOVA2 SLC34A1 ZDHHC22 CLEC4G DNAJC16 RUFY1 SUB1 SLC10A1 ATXN1 OR3A1 ABCG1 ESRRA NTRK3 USP4 RNPC3 GNG5 SMOX DCLRE1A PRRT1 KIF2A MRPL30 TARBP2 SLC6A3 WDR53 RPRD1A PLPP3 SHANK2 PRRG2 PTGS1 SERPINB11 ELSPBP1 DIPK2B TPO HOXD13 KIF12 MAP3K7 TTK CASP10 HNRNPM OVOL2 ATP13A1 PAIP1 TPPP SNAP91 TEX38 MYH6 CNR2 LIPE SSX1 MCF2L2 MEN1 MAS1 LYRM1 MEGF10 SRPK1 PRDM1 OXCT1 XPO1 TXN FAM9B COL13A1 GABBR1 AKAP12 SNAPC3 ZNF599 FAM222A SLC34A2 IGFBP6 CDKN2A MAST1 C2orf72 NLRP8 WIZ GBP1 CDH16 MRPL37 NUP35 MIGA2 INSRR FGFBP3 UTS2R RIT1 YEATS4 SFRP5 BNIPL PLD6 TFR2 STAP2 PLTP SYPL1 ELP1 JADE2 GJB3 NPB OSER1 OR11A1 RIMKLB TARS2 APOBEC2 PTK2 DNAJA4 P2RY14 PAAF1 YTHDF3 ZFP3 ALDH3A1 AVPR2 DNAJB12 HOXB8 KDM5C SDK2 CBFA2T2 CDCA4 SLC13A4 IDUA HMGCS2 CCL13 FNTB RANGAP1 MPST DPF3 CLTCL1 ZNF281 KLK13 HNRNPA0 G0S2 KRT2 LCT KIF14 TADA1 MUC5AC AGMAT F2 QTRT2 RPL3L PIGR CHRND ZNF236 POLA1 ULK1 DUOX2 ARAP3 TNFAIP8 GUCY1B1 FAM161A DENND2A ARHGEF1 MAGOHB PTGER3 AIDA HBZ RABGAP1L IFRD1 DMBT1 C11orf42 NUP88 MS4A2 MATK SLC39A1 AZU1 FHIT H2AP CHST10 HECW2 IKZF5 PBRM1 MSR1 METTL26 TNC CDK6 ZNF764 DES MUSTN1 PDCD1 SYMPK KAT6A RAB1B APOA5 SMOC1 IFNA21 GIPC3 LGALS8 WFIKKN1 PIBF1 PDCD2 SHCBP1L AFF2 LRP10 EDEM2 AMN VIPR1 SERPING1 KLHL13 GP5 NR1I2 NCBP3 SPATA25 SNW1 TEAD3 VSX1 RNF14 OPRK1 MTUS1 KCTD15 CRMP1 SAMD4B TNFRSF10C RELL2 MED13L CEP95 ZNF594 TXLNA KHSRP NECTIN1 TP53TG5 HCRTR2 UPK3A PABPC4L TANK CHRNB3 CUL5 PPP1R9A SERPINA4 MTHFR CCDC86 RBMXL2 IL33 PNMT SLC6A20 KIAA0319L NFIX IL12RB1 CRKL CRYBG2 ST3GAL2 CDSN CD52 MMP16 FXYD1 CCR1 TP73 RAET1E SLC25A22 PFKFB2 ARTN GTF2H1 KRAS GNG13 SPDEF ARFGEF3 HOXC5 SCRN3 KLK8 TCAP VASP TMEM39B TOMM40 DPYSL4 NR1D2 C8A MOB1B WNT6 OR2S2 S1PR5 SMCHD1 ZNF250 NFIA ACP5 FGFR3 KRT35 TWSG1 UBE2J1 RNF5 EYA4 SEZ6L IFT52 ZFYVE1 KCNK5 ZKSCAN1 AMZ1 SLC38A10 LAMP2 ZBTB7B FOXO1 PPP5C YJEFN3 CASP8AP2 FAXC HMOX1 DMBX1 MAGEA4 KLF6 CNNM1 NAP1L5 CCDC120 GSK3A TYW1 ELOA SFN HNF4A GP1BA PLIN4 SPRN ZNF280A ACSF2 ZNF467 MEX3A CYP11A1 CPD NUFIP1 NDST2 DHX16 FRS2 RPL22 ZNF43 IFNB1 PALLD MYCN CEACAM6 SRC IRF4 LHX5 RGS12 ADGRL3 MAP1S ZNF692 RAB33A ZFAT FTCD TPD52L3 CCDC177 ILK NFE2L1 NDUFB7 NEK8 FLT4 EFHD2 SLC25A42 NCOA3 FZD9 ORAI1 RRAS CSF2 ACAN CCND1 ZNF667 SYNGR2 NPR3 VKORC1 IRAK1 MAFG ZFR2 GNG4 ITGAL GRN UTP23 ELMO2 PDP1 TM2D3 ERCC1 DBP KRT14 GLYATL2 AKAP13 GPR65 TMX2 ZNF160 SERPINB2 RFX1 ZYG11B RBM11 DENR RARS2 ZNF672 DMAP1 METAP1 CELF2 TACR3 CEBPE NOS1 AGTRAP RETN PDIK1L TMPRSS11D SLC28A3 CARD11 ZXDB ITGA7 SYNE4 DENND2D FSCB LCP1 PXN AMBP PRKCQ RAB8A MAP6D1 ATRX DEGS1 CD37 CCT3 HLA-G PNRC1 HES6 ZNF207 KCNE3 RB1CC1 TMC2 CCAR2 CYB561A3 NMT2 OCRL

Column: 41419_2023_5788_MOESM3_ESM.txt--Unnamed_270
Caption: on five independent GBM expression datasets for all the human TFs [33] (Supplementary Table **S2**)  Supplementary Table S2
Genes (492): TAP1 SLC18A3 PDX1 CNR2 CSF1R PCDHA10 ZKSCAN7 GPBAR1 NCF2 PRSS12 B4GALNT3 TMEM151B TINCR SLC25A28 PNLIP IL5 MYOZ3 MYCT1 KRT34 OPRL1 CLIP1 AP4M1 RAX TOGARAM1 AIRE MCOLN1 ZNF502 LRCH2 KCNE2 P4HB RAD52 NKAPD1 MFN1 TNFRSF13B SYT15 SYNCRIP ALAS2 JPH3 NKAP EHD2 MNAT1 MAGEA4 GSC2 IFT25 ZNF706 P4HA2 PEX14 EIF3I TAF1 TMEM121 ZP2 LAMA3 NHSL2 TPSD1 ISLR2 MSX2 GLRX RAB18 CSE1L SKI TMED2 PREX1 CXXC4 HACD2 TGFBRAP1 EXOSC2 MFAP1 WDR24 OSCAR CIB3 TRIM24 PSPC1 LSMEM2 CCDC61 AHI1 LCP2 YY1 C5AR2 NIP7 BICDL1 MIA2 CD302 IFNB1 NRAP TTC21A DCUN1D1 B3GNT3 METTL8 GPR143 TRMT10A MORC4 HELZ2 SLC25A37 MYT1 RTP4 FCN2 HCN3 EPHA1 PI3 BEST3 ACSS3 TMPRSS2 FOXP3 FAM117B RCOR3 SLC10A2 NAT14 TRAM2 VGLL1 HGS SERPINA6 IGFN1 MAP7 CDC42BPG PGAP6 TGFB1I1 PEBP1 TBCD SDHAF2 PRPS1 UNC93B1 HNRNPA1 NCOR1 LUC7L HTR3B NFKBIB NMNAT3 ADGRL3 NVL ZNF12 EPB41L4A COA3 MEF2A ANGEL2 LRTM1 CEP250 PSPN C4orf17 LMTK2 ACSF3 DSG3 RIN3 KLHL10 CCND2 ERP44 RHOT1 CPA2 WNT10B STAB2 CHRNE PHF20L1 INO80D ARL3 SACS ADAMTS12 HLA-A TTC16 TAF7L DIP2B ST3GAL3 ZFP1 KIZ CHAD BMI1 MEGF11 HMBOX1 ZNF771 PHF1 OPRM1 MET DUOX2 RGR PRDX6 FLNA GDF10 CYP2A7 IL1RN JAG1 TRNAU1AP NUP133 CRYBB2 ZNF184 SPATA32 NAGPA NPAT PPP6R2 HIF1AN C14orf93 FLOT1 LILRA2 PHF20 MKNK1 MAP2K5 SCEL TXNRD2 CD248 CENPT CD1C RAB17 NDST1 ALPK1 FAM53B ZNF335 PSG6 UBE2M MAGEH1 CDSN LSM5 SUPT20H FASN TFB1M R3HDM1 DUX1 CHRNA9 MEAK7 KCNJ15 KLK14 LHX3 ORAI2 H2BC12L TWIST1 ZNF579 SSTR3 NDUFB9 CTTNBP2 NAB1 PLXNA2 KRT9 ZNF569 CALCR RAP2A TRIM38 ETHE1 RARB ARPC2 IL36G ALDH3B2 MSR1 SHPRH SOCS3 TCF12 TULP4 TTC38 APOL5 COL6A1 BAG5 ZC4H2 ISL1 TNFAIP6 UBR7 HOXC8 SLC6A5 TWF1 SPIN1 HNRNPL EMX1 CHIC2 SALL3 GPR137 ATF6 AIRIM CNGB3 SMG9 SLC6A3 CTPS1 SLC44A4 MCTP2 THRB TOPBP1 ZNF770 EPRS1 PRMT2IP PPP4C CHFR TRIM11 HRH1 CBARP CRYBB3 ZSWIM1 RNF146 STAG2 TMEM145 CIT LCMT2 SLIT1 MUC17 PPP1R15B GKAP1 NUP155 TADA3 CASR UBE2L3 GP2 ROBO1 GPR34 RNASE1 OAF CACNA1I ELL YBX2 JUND TRIM46 SERPINE1 LZTS2 PRSS50 CD209 HFE ABCE1 MGAT2 SLC25A42 WNK2 ASPSCR1 FNDC7 AASDHPPT SLC22A14 DCAF8 HGSNAT FFAR3 ANKRD17 TEKTL1 PPIH CDC42BPA ZNF747 PKM CNOT3 CFAP65 ACSS1 NR2C1 EFNB1 TBL1XR1 DUOXA2 DNHD1 SLC6A13 SPDEF LARP4 LAMP5 NOTCH3 DEK ACVR2B MEPE SARDH ARL5B GSPT1 MC3R SBK1 ABCB8 YTHDF2 ACADS LIF TBC1D20 FOXE1 MTSS1 ZWILCH PDE3A KCNMB2 EML2 GABRB2 CHRNB1 CSDC2 PDE1B KDM2B ZNF160 COL10A1 SMC5 ARHGEF39 C6orf120 PTPN11 ECE1 PDGFA CDH10 STH MAP1S PLPBP RELA OSBPL7 IBSP NYX POLR2B PAX4 SULT2A1 LAYN RBFOX1 OR10H2 PAXIP1 C8orf58 MYBPC3 HEATR1 CDC37 PROCR SLC25A10 ATP9A CNNM2 TXNIP KRT2 KCNC3 NUP37 SMAD3 WNK1 ZNF250 ATP2C2 ETV3 BLZF1 SF3B6 SYNDIG1 PLS3 ZNF660 XRCC4 POMC MTNR1B SLC6A17 ADAM30 PELP1 PFN1 SRSF11 OR3A3 CD14 DHX29 KIR2DS4 ADAM11 ZSCAN16 VMP1 MUCL3 MAP3K8 SFRP5 ASCL1 CLCN7 HPS1 MMP24 TGM6 SGSH OSBPL3 OR10H3 DRD5 THAP12 DIPK2B SMIM8 KLF17 GRM4 SPINK2 ZNF236 ZGPAT SCAP ZNF629 SYDE1 TSR3 WFDC5 S1PR2 POMGNT1 SHANK1 SASS6 NEXN CYB5A ANXA4 IRF7 MED15 PPM1E MUC7 USP24 ELOF1 MED12 HOXA11 P4HA3 ZNHIT2 MICU1 ZBED4 RILP ENHO PSME3IP1 ELMOD3 PSMC2 HOXB9 FZD6 SPPL2A NUP35 CHMP6 SERP1 MYNN MASP2 SELENON LUZP4 YEATS2 ZNF84 CFI RGL4 HSF2 MED17 NFRKB CCDC121 EIF2AK2 CBFB MCF2L2 ZNF837

Column: 41419_2023_5788_MOESM3_ESM.txt--Unnamed_271
Caption: on five independent GBM expression datasets for all the human TFs [33] (Supplementary Table **S2**)  Supplementary Table S2
Genes (494): ZNF341 ARHGDIG TBC1D31 DNAJC2 GPX3 EVPL MRNIP SERPINB5 APBA3 GPC6 PCNA SMIM8 CELF1 MED21 S1PR2 CARD14 RARRES2 IFIT2 DMWD LARP4B CD1E STMN3 PLCXD2 PITX3 DNMT3B HUS1B PMEL ARHGEF1 DUSP26 MPND BAAT CAMSAP3 KIF25 THOC2 WDR18 BOK NAALADL1 PRKCI CDK15 SUV39H2 THTPA ABHD16A GLMN POLR2D UTP18 RAPSN PCLO MUC5AC TNNT3 DAO PLXDC2 BEX1 YES1 VIRMA GPR52 RFPL1 PAQR6 UBTD1 VTN THY1 OR1D2 GMDS PNLIPRP1 CIITA DGKA TRIM56 DEPDC1 IGF2R ZSWIM5 SPMIP3 GFOD2 FUZ PTGER1 OSBPL8 MUC1 CLDN3 ZNFX1 COLEC10 NUP58 ARSJ PCGF2 BAD GARIN5B PNPLA8 SEC14L3 ENTPD2 CACHD1 DEPDC1B MTRFR ATP6V1C1 PDE1B RHOF ZNF480 IFNG KCNJ10 UPK2 LZTS1 GNAQ PAFAH1B3 THAP9 ZBTB14 PRCC MED17 ALPP KCTD17 CELA2B GSTM2 SPTB TCF7L1 PDXP SUZ12 PDPK1 ZNF133 CASZ1 PDK1 TMEM255A NFIC ALDH3B1 TAOK2 CRIP2 ERP44 HELZ2 ID4 NAP1L3 TYK2 TBPL1 S100G MTMR10 HTR1B MKI67 GSTK1 PACC1 SFT2D2 ZDHHC20 SCML2 ADRA2B DNAJB13 GPR108 CXCL6 SALL2 ACP2 MORC3 TSSK1B XPNPEP2 COL11A2 HUWE1 E2F2 QSER1 PTPRH EPAS1 NSMCE2 WNT5B CYLC2 PARP9 TAX1BP3 ADO TSPAN32 RSRC2 IRF5 VSIG4 CD180 RPA2 OR2H2 RAB5IF YBEY NCOR2 MMP15 SHC1 KLHL22 NADK KCNMB2 EVC2 SCHIP1 DLL3 ATP2A3 TLCD3A LPCAT2 DDR2 ZNF175 ZUP1 IL13 PTK2B PIP4K2B SLC17A3 PPP1R12B MUC2 CLPTM1 ZNF84 NHLH2 MBD3L1 MUC3B SH3GL3 SPAG16 CACNA1C CCN2 ATF2 SEPHS1 FBXO28 DIP2C GJB3 C8orf74 VWA7 CCNC DBF4 OR2J2 SASH3 TRPV1 EPOR ADAMTS7 KLK5 ZNF589 HNRNPD SERPINB13 PSMD13 TNK1 CAMK2G ZNF766 CRELD2 XPO1 SLC45A2 NRG2 GJD3 SUPT7L FAM120A RANBP1 MAX SPAG9 ABCD1 DRC1 DDB2 MVK GRIN3B SPRN MYO3B TSACC ST3GAL4 SFMBT1 AMACR THUMPD2 ACSL1 GUCA2A CEACAM1 C9orf40 CNOT2 GAGE1 ENPP7 AVPR1B PRR14L SLC26A1 TUBGCP4 CAV3 TAF6L ZNRF4 HIBCH SLC22A8 IFITM1 TAPBP KRT32 FN3K PTGER3 EPHB6 PRKCSH CCSER2 PUDP MBD5 MXD4 TAS2R1 SLC22A6 OPRM1 CCNYL1 ZSCAN12 DNAJA1 ZNF721 SPARC MC5R MAPT IL22 SH2D5 USP1 TBX15 CEP104 KLK2 TRIM25 IPO13 DYRK1B APOA1 FBXO40 TPRKB NEK10 TRD TP53TG5 EGR4 VANGL1 PRPF38B GOLGA8A SRPX2 N4BP2 OR7A10 SLITRK2 NLRP2 MATK INSL6 ALX3 KRTAP4-5 PIGR GPT2 TGIF1 CCNP OR7C1 CKAP2L OGA DUSP21 ADGRV1 PIWIL1 JPH4 SLC7A4 HOXC5 RFWD3 SLC9A2 MYL2 C1orf162 TRIP6 KCNQ3 RWDD1 GGT1 GJD4 MEX3A EID1 CHRNB2 CEBPD AVPR1A CNTFR CAPG RSU1 UBE2W ZNF654 NONO DRP2 PADI4 EPHX4 ATG9A ITGB8 RSPRY1 PIGT MYO15A C1orf159 FDX2 RNASET2 RLN3 SLC6A7 CEMP1 TF AMBP MTFR1L ESCO2 POMK POLR1C MAGEH1 AIRIM UBAP2L DPP4 UBE2I RCAN3 KAT6A KIF5C NSMAF KLHL5 TNNI3 TNFSF11 LTA ARHGDIB NUP62 MPP2 SVEP1 KRT35 GH2 HOXD12 CLDN7 ZBED4 THRB CFAP20 AQP6 CAVIN1 CHD9 PRLH DCTN4 NPR2 VPS54 FHIP1A NEURL2 G6PC2 CDCA8 PPM1F ZNF496 A4GALT PIGQ RARB LMO4 ITGA3 BECN1 SLC22A1 NPB C10orf67 LRP5 MICU3 ZFPM2 PRRX2 ZFR2 ZNF100 DOP1A ZNF587 TPSG1 DPP10 MRPS23 PACSIN3 MYOZ3 ITGB7 AKR1A1 HNF1B LRAT DCTPP1 LRRC4 TRIM26 HIC1 ZIC4 SYT15 TM9SF2 DPF2 ZNF12 GPR135 STING1 LMLN RUFY1 MR1 CIMAP2 NRAS RIMS3 YRDC FZR1 RPL5 SLC35F5 PRPF40B PLAC8L1 NPC2 MED20 SCEL HES2 NFRKB R3HCC1L FAM110B SF3B1 POLR2G RNF5 GP5 RUNX1T1 NDUFV1 PIP5K1A PDHB ADORA2A TSEN2 MOGAT3 FAM110A SLC28A1 DCAKD SKAP2 KIF3A NIBAN3 IPO7 BAIAP2 MTERF4 THOC5 KDM8 CLASP2 AGGF1 RHOH STOX1 HOXB9 MXRA7 NUTM1 AP2A1 CRB1 CWF19L1 FGD2 KCNJ3 RPL3 ANO8 ARHGEF16 TRIM52 MACROH2A1 FAM81B ZNF572 PRKG2 COL18A1 PTPN22

Column: 41419_2023_5788_MOESM3_ESM.txt--Unnamed_272
Caption: on five independent GBM expression datasets for all the human TFs [33] (Supplementary Table **S2**)  Supplementary Table S2
Genes (497): PAN2 COX6B2 DUSP9 MUC5AC ZNF442 RARA VDAC3 CTBP1 TTLL10 GPR135 TRADD ALYREF GRIK2 TMEM86A ROPN1 SEC14L3 GEMIN4 ZBTB37 HMBOX1 PAX8 DDX59 ANKRD13B FBXO33 PRKCB ATP5MJ RAB12 ZNF771 SLC24A2 CAPNS1 PBXIP1 RPL27 HES2 ARID1A TMEM248 HJURP BMX RBM6 PTGER3 KIF25 PAX1 EFHD1 GPR25 SASS6 GGT7 ZNF529 KCNS1 IL6R CRK ZNF669 FGD3 C6orf89 SRSF9 MYD88 SYPL2 IL5RA PTGES ZNF568 ZNF567 HES7 MSR1 ZNF26 GCNT4 ST3GAL1 KRT37 PPP1R8 CGA SYN3 RAD51D KYAT1 SNRPA1 NF2 ATP10D CDC42BPG NDUFS8 SERPINC1 DAPK2 BRD3 RARG CRACDL ZNF609 PHACTR4 PCGF1 LETMD1 TMEM167B MFN2 CST8 AMBP WDR18 SLC28A1 SLC17A8 TRERF1 SH2B1 HEMGN PTPRCAP BMP7 CAPN14 CCAR1 OTC LILRA1 PARD3B LUZP4 SNRNP200 TACR1 ACTL6A ELAVL2 RPL13 RCE1 MAST2 USP15 HNRNPH2 KCNJ11 CAPG FUS ATAD1 GRK1 FASN RRP1 LGALS3BP INO80B PDE8A PARP12 TCERG1L P2RX6 RPL4 SLC22A8 PDK3 MED14 EMP1 OFD1 PCDHGC3 AGTRAP CFI NIN NOTCH3 PCDH9 DHX35 TTC22 POLD2 PROCR BTAF1 HELZ DBH FGF8 ADGRF1 PTRH2 SH3BGRL2 PSMD3 TBX4 ELOVL7 UBXN11 ZNF451 CHEK1 DHRS3 KLHL31 UBN1 EXOG CREBBP FHL2 FBXW2 BSDC1 MAPK7 ELOA ABRA KCNK12 SEMA3D DDX24 CEP55 DNAJC27 GLE1 ANP32A PLAAT1 PARP2 DYNC2LI1 GMIP MAX DNAJC3 ZNF24 DIP2C MRPL3 GPRASP3 SMC1B SMAD6 SEMA4G PBDC1 SH3GL3 RNF121 ZC4H2 SLC43A3 CCDC22 SAC3D1 ZNF684 RMI1 ABCB7 SMIM3 RASGRP1 E2F1 TADA3 BABAM2 B3GNT2 VEZF1 ZNF100 ZNF260 CASP5 KLHL20 HDGFL1 MAST1 TUFT1 GBF1 GP9 ZNF831 IGFALS STRIP1 PLPP3 TNP1 C1orf21 DOCK1 PLPP1 ABHD10 H2AC15 ZFPM1 PKP1 TTLL3 RBPMS GCLC BMPR1B MEAK7 BCL3 WNT4 SLC18A2 KANK3 GLP1R KALRN RLN3 MCUB CPD MRM3 BRD7 CARMIL3 NID1 RGR IL12RB1 ZNF8 TEF COL6A2 MROH8 FKTN OGFOD3 EFCC1 FAF2 CNOT6 GGPS1 SIGLEC6 RAVER2 TH ESRRB ZNF3 CAPZA1 PROS1 ELL2 SP3 KLF14 ZNF627 RBMXL2 USP36 MLLT3 RNF144A TNPO1 EFNA5 PKD1 SLC6A13 HTR3A SMAD9 SIL1 GALNT5 RTL8C CELF3 SLC22A23 ZBP1 TCP11L1 OPN5 IL1RAPL1 DAB1 SLC19A1 LRCH2 SCRIB CLDN14 NGF ARAP1 ANTXR1 PRR13 ABI3 KCNC3 CASZ1 INTS12 STX11 NMBR OXA1L KRT74 EPO SYMPK DBT EVPL REEP4 VCL RAB3D TMEM109 OR1G1 TERF1 HTR6 DDX23 NDC1 CYP2C9 PHF11 PGGHG ZKSCAN8 TNFRSF4 SLC26A1 XYLT1 PNLIPRP1 IMPG2 ENAH ESRRA ITPKC SLC5A1 SLC52A2 TESC NDN PADI1 KDM6A LPIN1 UBA1 LAMTOR2 ANKRD12 NOL7 TNNC2 PPEF1 COL2A1 FKBP6 SERPINA6 KRT17 DERL1 C20orf144 ZSCAN9 HRH3 DDX46 PIK3R1 AQP8 XPO7 TYR RDH5 DLL3 WNT2 GLIPR1L1 ANGPTL3 SEC31A FAM186B HRH2 CEACAM3 C8orf74 ZNF706 FSTL3 LUZP1 OR52A1 DENND2A LRMDA MBOAT2 ILRUN SLC22A7 CHIC1 PPP3CB HTRA2 ITGA4 MAPK8IP2 RNF186 TCF3 THNSL1 CCT6B PLAAT3 TP63 FKBP8 POMT2 YY1AP1 ADAM20 RB1CC1 FCGR3B MUC3B CKAP4 STBD1 GJD2 HPX ZNF573 C9orf78 SPRR4 SIRPA NOL12 LHX3 TXNDC2 PAFAH1B1 SLC27A2 MAP3K10 MTMR8 P2RX1 SERTM1 ACTR3 NACC2 CABP2 KLK2 CXCR5 HS2ST1 GDF15 IKZF4 OR1D2 GPR158 OPRM1 SH3GLB1 CDH8 ATG16L1 RPS25 RXRB CAVIN1 ARL3 SPATA9 COL18A1 CREB3L1 VPS13D RNF220 FABP6 PLXNB3 C2orf69 POLR2L APOL1 CCDC142 SERPINA4 NTRK2 KISS1 PDIA4 CYLD ZNF277 HECTD2 SPTBN5 KANSL1 COL4A3 TMED2 ANK2 PRCP SHTN1 CNKSR1 MAN2B1 TBX6 ARSA SMC3 MMP15 ZAP70 SNX18 USP9X TRIO ZNF350 KRT36 CIAPIN1 IL1A GPATCH3 LAGE3 AAK1 ENTPD1 CTBP2 RXFP3 NUP98 CYP11A1 GRIN2B TOLLIP PKLR SLC1A1 ESR2 TRAPPC8 FICD INTS4 APOC3 KLHL7 NFYC TPSG1 PLVAP VPREB3 TMEM63A SLC22A14 RAPGEF6 ATAD2B M6PR HOXD3 TCN2 TAS2R3 CYBB LIN7C MRPS7 FGD1 GPHB5 SELENOM NUB1

Column: 41419_2023_5788_MOESM3_ESM.txt--Unnamed_273
Caption: on five independent GBM expression datasets for all the human TFs [33] (Supplementary Table **S2**)  Supplementary Table S2
Genes (479): ADAM22 DNAH3 ADHFE1 RAB27A SH2D2A MYH9 ITPRIPL2 AXIN1 LRRN4 ATP2B3 CALHM6 CASKIN1 FASTKD2 PCDHGA11 TNFRSF14 CGGBP1 NDUFA10 FNDC3B RAD17 PARP9 PTP4A2 AKIRIN1 KLF1 POLDIP3 SH3BGRL2 TNPO1 NLRP12 SLC7A4 STT3A ITGA5 SNRPA SOCS5 TLN1 RAB32 SLC22A17 TNS4 SNRPB2 KPNA5 GLUD2 TRO AMZ1 DYNLT2 PTEN ZNF14 IKZF2 MS4A1 C11orf42 SERPINB13 SFSWAP SYTL2 DIAPH1 ECSIT PGLYRP4 ZBTB44 DDC SGIP1 C2orf69 MAPKBP1 RPAP3 KRT85 EIF2S3 ZNF678 AKAP6 CCL25 ZSWIM8 GNGT1 EXT2 RBM47 PPIP5K2 CNOT3 SLC45A2 SLC26A1 GTPBP4 DCX SPDEF ZNF567 GPLD1 FCGRT RAB35 TMEM51 CYP1B1 ADH5 LY9 CAPZB SPATA3 NME4 RANBP17 CBLC MTA1 HSD3B2 SLC9A2 CYB5R1 PSMB2 NKAIN1 TTC33 NHLRC2 DARS1 WDR83OS LYG1 ANKRD2 CASR SLC2A6 OPRD1 PPP1R13L TGM3 BRF1 ZNF43 SH3GL2 KCNA2 CYP17A1 KIDINS220 OSGIN2 CYP3A43 HTR7 IL37 CEACAM5 ILK ADPRH RPS6KB1 LCOR GPC2 C5orf34 ENTREP3 MMP16 BPTF PFN1 SHANK1 NAPEPLD ABCD1 FCGR2C SS18L1 PDCD11 USP2 GABRA2 RPL22 RNF43 ZNF442 ACTRT2 CCDC124 SYNGR4 ORAI1 RCHY1 SUCLG1 WDR35 NAT8 SPAM1 PTMS KLHL25 ABHD16A GRIN2C PCGF2 SMARCA4 FMO3 ZBTB45 CNGA1 TMEM106B NEXN CAMSAP1 PPP1R1B CXCR4 IFI6 FBXO21 MTDH NECTIN1 PSME3 CLTB PARL MC4R BOD1 CASP1 PDC MRM3 NME7 CAV2 ZC3H18 PPP2R2C ANGPTL7 SERPINF2 EFHD1 SRCAP AMBP DIMT1 TGFBI MTHFD2 PERM1 PRLH CEP83 ATP5PB ADAM9 BEST2 FBXL18 CCNT2 SOX10 FOXJ2 CDCP1 ANO9 CEACAM21 THAP6 COL5A2 LRP6 ZBED5 RFC5 MGAT1 TGS1 RHBG USP33 HTR4 PTMA RASGEF1A IL1B ZNF614 ZNF232 OGA ZNF341 SF3A3 UPF1 HRC FGF22 TPP1 ZNF512 CDAN1 H6PD NUTM1 TSC22D3 FBXL15 SLC6A3 ATOH8 LSM8 APPBP2 FAM234B IFI30 NME6 NRBP1 SNX13 GZMM JCHAIN GSTA4 LACC1 NF2 TRIM7 ZNF22 TRMT13 KDM4B ZNF197 PKP2 PAGE5 SELENON ATAD5 LRGUK SGK3 CLDN7 KNOP1 P2RX4 ATAT1 CCIN LDHB CACNG5 LFNG DEDD LIMK1 SHOX ZNF436 PLVAP COLEC10 HOXB5 SLC12A7 ZBTB6 ZNF174 AP2B1 SMOX GALNT10 SLC17A4 C16orf78 PRSS55 ELOF1 FOXP3 RNF34 NPAT TRIM10 LRCH2 TSC22D2 PNLIPRP1 RGS10 GUCA2A TMEM88 GRAP2 CCDC87 MAP2K3 ZFP14 APH1A SLC26A11 WNT6 NCR2 MBNL1 KRT4 CDHR5 MUC5AC MKNK2 TRABD BCR KRT2 ZNF300 ZCCHC4 CACNG1 ALOX15B PDX1 PAX4 CREB3L3 MAPK15 KRT81 AKAP12 GHRH SLC39A8 RCOR3 KPNA1 FBLIM1 ELMO1 ABHD16B RAB8B ARHGEF10L VAMP3 IL36R CWC27 MCL1 KRTAP5-9 SECTM1 SOX6 PCDH1 DCUN1D2 RTL6 TBC1D10B AANAT ELP1 WNT2B KIF3C ANKRD40CL CD200 ZMYND11 FMO1 CACNB4 BMX REV1 CD53 WDHD1 ZBP1 POFUT2 FAT2 TMEM219 TERT NBEA GABRP MTERF3 ELK1 NGLY1 SNRPE UBE2G2 ARHGEF16 DHTKD1 CALCA SERPINB5 TULP2 MPZ EIF4E2 PAPSS2 KRT1 ODAD2 FAM110A KLK14 LRRC59 SBF1 CSHL1 HSPA12A EIF4ENIF1 COMMD4 PHF1 CLN5 ATG4D MUC12 P2RY2 RGP1 MVD LKAAEAR1 NOS2 ARHGAP28 TGFBR1 GC BMP3 DHRS7 ZNF418 H2BC12 PDE4B MAT2A CORO1B RRAGC DDX20 RAX TRIM31 PKP3 ASB3 TOR1B ADAM15 SAMD10 SH2D1A SOCS3 ZC2HC1A SH2D5 NFATC4 MAP4K3 UNC13A LCLAT1 TMEM97 ATRNL1 NOM1 ANLN TRAPPC13 GTF2A1L JUN ADO GLRA2 IL17F SUN3 TNS1 IFNGR2 GNL1 CALML3 APBA1 STAM CRELD2 TMPRSS11D SAV1 SLC35A1 FKBP5 SLC6A7 ENTR1 POLH KCNN1 SHFL PAPOLG KIF12 NAALADL2 DHRS2 CTTNBP2 SCAF11 KDM1A CHMP6 PLEKHA5 UBA6 GRIA4 SMTNL1 OXT A4GALT MYL4 OR2H2 ZNF80 EGR4 EMC9 ELAC2 FLT3 FAM76A SFTPC GMFB LRP10 ZNF317 ECEL1 ASB7 KCNS2 IL4 SPATA31E1 PITHD1 TXNDC15 CELSR1 PCLAF PATE1 GLB1 SERPINH1 TMEM33 RCSD1 PLEKHO2 CRAT

Column: 41419_2023_5788_MOESM3_ESM.txt--Unnamed_274
Caption: on five independent GBM expression datasets for all the human TFs [33] (Supplementary Table **S2**)  Supplementary Table S2
Genes (495): ATXN1 CYP2E1 NEUROD4 ASXL3 SLC2A10 GRB10 CYFIP2 MCFD2 HS3ST3B1 FAM216A ECSIT CAMK1G METTL4 MBTPS2 MCL1 HTR5A SV2A NOAZFP CASP5 MTM1 SARDH NCF2 SLC9A3 APOB PARP9 PDLIM3 WFDC12 PRLR PHYHIPL TPSG1 PGK1 MAPK4 GGCX IPO8 LPCAT4 RPS27L RBM4B GAPDHS ADISSP SUGP2 FGR MOB1A PDE4DIP SENP3 CEP104 TNK2 SDF2L1 AKAP7 RAB2A FGFBP1 CBR4 INSL6 PTP4A2 LMAN1 MYBPC3 SUCLA2 PAM ZSWIM8 SLC1A6 VIM POMT2 CC2D1A FCHO1 PI4K2B RRP1 MLH1 ANGPT4 EXOSC6 CLASP2 SPAG8 UPF1 CHN1 SPO11 LYPLA1 KLHDC8A SLC26A3 GABRA4 PRKCA FBXL19 L3MBTL1 WDTC1 ZNF92 IRAK4 EEF2 ESRP2 GIMAP4 IFT25 RHBG HOXB1 GSDMB WNT6 DCST2 TOP3B TRIM10 ERGIC2 CSRNP3 PRDM5 ATP2B3 INO80D CTSC PAQR8 ANKRD60 AKAP1 ELOA2 ZFYVE9 CA10 RPS3 CDC5L ZNF470 MCF2L ZNF20 FLAD1 OGG1 ZFAND2A IL22 PDCD1 ZFP90 BMF HNRNPR CDHR1 MAPK14 STC1 SPRN HS2ST1 CRTC1 CXXC4 PTPRK NOL9 S100A14 FAM162A AMN KRT6B TTC5 TERT MYO1F GJC2 TSSK2 SLC16A1 NCAPH2 ZNF687 LRCH1 MYL7 CACNA1H KLK10 SLC25A36 TP63 PAGE1 SGCD WDR83OS ZNF207 TINCR LMNB1 PAGR1 POLL ANK3 BRD3 WDR46 ANKS4B TSNARE1 CHRNA2 SECISBP2 SCAMP1 GZMB STXBP6 NPDC1 ARHGAP32 GRK1 ZBTB32 OR2J3 ZBTB45 SREK1 TNFRSF11B TMEM132C FCHSD2 RIPPLY2 VAMP8 TJAP1 WNT7B IL1RAP PBXIP1 RPE65 MCM3AP NAP1L1 SMAD6 RBM24 CNOT8 FRMD8 DNHD1 RAD17 CYP4F8 IPO7 SEMA3B GALP CDK5R1 SERPINC1 ALPP KLK12 MRTO4 MAP2K1 AOX1 NOS1 JAKMIP3 BCL2L1 SH2D3A SPTB STAC3 IFI30 NCR1 PPP2R5E ARNT DIP2B VPS13B KCNB1 SLC7A4 TNFRSF1A NAGPA SMAP2 TRMT61A RNF135 SPATA20 TMOD2 TMSB10 PSD FXYD2 SLC5A5 LAYN IFNL1 GLA UBE2M PLAUR MAGEC3 CD7 CNPY2 KIAA1614 SCRT1 NEMP1 ITGB2 TTC17 APC2 RANBP3 TRPM2 MOB4 NCR2 INTS7 POLR2H KLK13 NOP56 ADCY9 SMN1 FAM178B CDCA7L GABRP NFKBIL1 FAT2 DEPDC1B SCNN1D RPS6KA5 CBARP WWTR1 CAV3 SERPINA7 LGALS8 RNFT2 PEG10 TMEM182 VPS35L NCKAP1L LIMK2 TTLL3 CEACAM6 WDR26 SLURP1 SOD2 ADRB3 FBLN1 PLCB1 PRSS50 MBD5 USP35 PATZ1 TMPRSS6 KPNA3 WRNIP1 CCL1 HCAR1 BEND3 TP73 LTO1 FBXL20 POLR2D MYO18B ALG9 AXIN2 VGLL1 MTMR8 MAPDA RTL6 NALCN ZNF226 ABCA13 ARFGAP2 TEKTL1 HYAL2 PDE6A CRYGC B2M ZNF200 GJD4 DMBT1 KRT31 SUGP1 SPHK2 SLC25A22 ADAMTSL4 ZNF683 CKS2 SUCO GRIK3 URB2 CHKA SUN5 ZNF830 CRYBA1 KCND2 CLEC3A HES4 CLTA RAB23 PCP4 FGFR4 CNR2 LAPTM4A MS4A15 NDUFB8 CALCA BCS1L BMP10 FAM120B CPB1 E2F4 MTO1 SCP2 FLT4 CD300LF SPMAP2 ANXA7 CILK1 NPC1L1 ARHGEF15 ZNF677 CD8A CUL9 CASS4 KDM2B DHRS7 PNMA3 ZNF710 TOR1AIP1 PON2 KRT20 CWC15 PPP1R8 BMP1 KTN1 SPACA1 SRD5A2 ATP2A3 TOE1 MTRFR IRF1 CLINT1 RSRP1 MED20 COL11A1 PKP1 SELENOM THTPA APOA1 ZNF23 MAT1A SPMIP4 CABP5 GP5 MVD PSMB3 GJB3 GPBP1L1 SFXN5 AKIRIN2 PDSS1 CITED4 CLEC10A RNF114 MARCKS EDN3 CASD1 SMAD2 CCDC88A RCHY1 SFTPC ZBTB6 UBE2D3 SHANK2 GUCA2A PICALM AIMP2 PEX13 NOTCH4 FAIM RIOK3 TNS4 DCHS1 CCDC57 ACVR2A CYP2A7 ADAM19 CRIM1 TAMALIN IFI16 HEATR6 COPG2 RARB NUDT9 B9D2 ELANE CELA3A RPS6KC1 AGPAT5 SASS6 DDX1 DCP2 CDV3 OTC CDHR5 MIXL1 LMTK2 SPC25 PADI3 MDFI GDAP1 LINGO1 SNAPC4 BIRC2 PTPRU TGFBI MSN VPS29 CHERP FAM193A EDDM3A OTUD5 SNRPB CYYR1 PTOV1 TAAR2 PRKD2 CHSY3 NECAB2 CCDC191 TGFBR2 TRPC4 GPR15LG PRKCH CXCR5 KDM4A KCNK7 USP44 KRT83 ANKRD2 TUBA1A MYO9A JOSD2 EPHA8 MATN4 UPK1A NUP88 CUL3 ATG4D CUEDC1 BRD7 MAGEE1 CDYL2 PAK2 KCNA3 TMEM229B GAB4 INSL3 CPEB3 RECQL4 C10orf88 GPR12 TNFRSF10C CD69 TMF1 RBFOX1

Column: 41419_2023_5788_MOESM3_ESM.txt--Unnamed_275
Caption: on five independent GBM expression datasets for all the human TFs [33] (Supplementary Table **S2**)  Supplementary Table S2
Genes (484): TMTC2 CLEC3A AMER3 SMIM21 SORT1 CBARP GCNT4 LIMK2 CDC50A ZFP36L1 WFDC10A ZBTB7B CUL4A SNX16 PROZ SRRT CHRM1 NR2F1 ZNF830 DOHH CA3 FEZF2 RARG PPP4C CNST HIC1 PCYT1A EPN3 HTR7 UNC93B1 RBBP4 C4orf46 PHYHIPL KNOP1 BCAN IL36R TTC3 ZBP1 CABIN1 PMF1 VMA12 SLC4A3 PRRG2 GNAI3 P4HA3 KCTD5 DCP1A DOK5 MMP16 KRT75 CEP44 TTYH2 IFIT5 IGFALS ADAM15 PKNOX2 RBMXL2 SNRPC DQX1 TMC8 ZNF117 NNAT RRP9 DRD4 BRF1 UBE4B SLC8A2 PLAAT1 CABP2 CRKL DAZL SLC39A10 EFNA2 NRSN2 ZC4H2 CSF1 MYOD1 THBD C1orf198 GLT8D1 YWHAQ TBX6 SPRR1B CACNG4 NPFF MAP2K7 DEFB1 CBY2 LAD1 NEIL3 IL10RA PARD3 RANBP3 PRAP1 BRD3 ACTL6B ORC5 TMEM130 SLC4A7 RPL23A LPAR3 ITGA3 TCL1A ARF4 RAB30 TRIM10 ODF1 MYD88 TNFRSF13B CIMAP1D GLA EPB41L4A AVPR1B WDHD1 EP300 ISOC2 SACK1E RIPOR1 CNRIP1 NCLN SRPRA GP2 ATG16L1 FOLH1 SACK1F SYNE3 FOXA2 CRISP1 PAGE4 EP400 PGC SHD DHH KMT2E CCNJ HSD11B2 ZFP64 TMEM209 DNA2 CARD9 FAM193A ATP5MC2 DNAJB9 NBPF10 APCS CD27 MAP7D3 FBXO40 SRRM4 NRF1 CFAP95 RAD52 TAGLN3 MCC SNX15 NCR2 CACNG8 DNAJB5 B4GALNT1 ASH1L CNN1 ZNF662 ZNF223 HTR5A GLI2 ABCC3 PPP1R2 STXBP2 PPP1R37 TJAP1 AP1M1 CD93 KIFBP CRH RNF214 SSTR3 ADA2 ARF6 DEFA4 SLC75A1 GLYAT CHRNA9 ESRRA UCN3 TRAF2 DOC2B TMPRSS6 FGL2 VGLL3 BCL3 SERPINA1 SETD1B UCP3 GRIK3 APOOL BACH2 SHC1 SH2D3A ATP6V0E1 CCL16 BNIP2 TTF2 TRAPPC9 DAPK3 ZCCHC14 EXOC7 MMUT SPPL2B CRYGC MC2R CD44 DNAI1 TSC22D3 KRT31 CENPU CACNG5 ARAF MAGOHB GUSB VPS18 GIMAP8 INTS9 SLC12A3 PIK3R2 CTSA TMC5 TBL1XR1 NIPSNAP2 CMPK1 REG1A CA12 MTHFD2L ITGA9 TDRKH UPK2 CPA2 DMRTB1 CORO1C AFF3 NOL8 SPATA6L LAMC2 ALDH16A1 CMA1 LARS1 NT5C3A PTTG2 SLC1A6 SLC6A13 PLAU SHTN1 KLK5 POU3F2 ZNF23 SACK1A CASP4 FAM133A HELZ2 USH1G KCND3 HR RARB H4C13 HOMER3 SNRPD3 SCML2 HFE LECT2 ACAP1 SZRD1 CCDC62 PITHD1 TUBB1 MXRA8 POLR1B TECTB SRPK2 TACR3 DSPP SRF FGFBP1 RBPJL PWWP2B FSD1 PRP4K TUBB6 MIPOL1 COMP DMXL1 CACNA1A SAMD4A NR2F6 ADGRF5 ENPP4 PRPF3 ARHGEF17 DCTN5 FERD3L SMCHD1 IL27RA TSC22D2 NUTM1 PSAT1 ZNF764 RSBN1 GDPD1 NAP1L2 OGDH KIAA1217 OTOR DUSP21 RARA LIG3 SLC22A7 FSHB SUCLG2 ZNF467 RBM17 DNAJC27 KYNU ZNF625 NNMT SLC34A3 UNC79 KNG1 CEACAM7 ZNF34 GRK2 FOXR1 PAIP1 EVPL XPNPEP2 H2AX RCOR3 ARID1A IGSF9B RNF40 PDCD6IP CAPN7 UBE2K RPRD1A RAP1GAP NDUFA10 ZNF675 DHX36 FHIP1A SNX17 HNF4A POLRMT HECA RDH11 HOXD9 LRRC74A MAPKAPK2 PHLPP1 ORC4 SFTPC BDKRB1 PYCR1 ZNF84 CAPG NGF SPN SART3 IL6 MYADM SNAP91 PAOX SORL1 ZNF584 NCF4 DOCK7 PGAP6 RAET1E WDR17 DAB2 SPTBN5 DHX9 POU3F1 ASXL3 FIRRM NCR1 FAM110A NTRK3 WDR74 TMLHE RPS21 QTMAN OGFR NDUFB9 CRNKL1 SMOX KRT85 RETN NLGN1 NIPSNAP3B FGG ATAD1 CCDC146 GEMIN6 TOB1 FGF18 IGFBP4 EPC2 SLC25A12 M1AP CWC27 ANKLE2 LARP4B U2SURP ADRA1D RABL6 NSUN4 ATP2A2 KCNA4 BICDL1 ARMCX1 COLGALT1 BEND5 PRPF31 MCL1 ESYT2 TAPBPL MINDY3 HTR6 KIF21B KLF10 APOBEC3A MFAP3 HPCAL4 GRPR CEP15 TPSG1 AKAP6 NGLY1 SPAG11B GABRA5 RPS23 HEATR1 SULT2A1 KRT82 USP19 BANF1 PAX8 MED1 COPG2 SLC6A3 VASN ZMAT1 AP2M1 NOVA1 TAS2R13 LIMA1 SOHLH1 SMAD6 BRSK2 ACVR2B ZC3H4 TSPAN32 MEFV ZFYVE9 SCGB1A1 HJURP CYP4F2 B4GALT3 ZNF507 ZC3H3 CTSB PCARE GPR135 RAB2A TEAD2 TMEM97 ZNF205 SSTR4 NSMCE2 PGCKA1 ZNF569 GLI3 ZC3HC1 CARD11 USP49 TLK1 POGK
